Paper: PMC8905618
Gene lists read by software from the paper's tables and supplementary files (Rummagene). Names were converted to human gene symbols, whatever the organism studied; row order is not kept.

Column: Table1.xls-Sheet1-m6A
Caption: Click here for additional data file
Genes (8): ALYREF NSUN3 NSUN5 NSUN7 TET1 TET2 TET3 TRDMT1
